Paper: PMC7831832
Source: Rummagene, which extracts columns of genes from supplementary tables. Genes are given as human symbols even where the study used another organism, and not in the table's order.

Column: AJA-23-69.nxml--Gene
Caption: **Supplementary Table 3**  The detail information of variants detected in 46,XY disorders of sex development patientsCYP17A1ARSRD5A2NR5A1SRYHSD17B3MAP3K1LHCGR
Genes (8): AR, CYP17A1, HSD17B3, LHCGR, MAP3K1, NR5A1, SRD5A2, SRY
